Gene lists read by software from the paper's tables and supplementary files (Rummagene). Names were converted to human gene symbols, whatever the organism studied; row order is not kept.

Genes (5): CD14, CD33, CD80, CEACAM8, PTPRC
Column: 12672_2023_Article_793.nxml--Phenotype_of_MDSCs

Paper: PMC10587041
